Paper: PMC8359852
Gene lists read by software from the paper's tables and supplementary files (Rummagene). Names were converted to human gene symbols, whatever the organism studied; row order is not kept.

Column: TJP-599-3037.nxml--Unnamed_0; TJP-599-3037.nxml--Unnamed_1
Caption: concentration of the CAF. CAF is secreted into the blood circulation (VanSaun & Werle, **2**)  RNA gene expression: RNA levels measured in muscle homogenates by RNA sequencingSymbolRYR1CASQ1CASQ2ATP2A1ATP2A2MYH4MYH1MYH2MYH7MYH7BMYH8MYH3CHRNA1CHRNA5CHRNA7CHRNB1CHRNDAGRNPPARGC1AHOMER1HOMER2HOMER3
Genes (22): AGRN, ATP2A1, ATP2A2, CASQ1, CASQ2, CHRNA1, CHRNA5, CHRNA7, CHRNB1, CHRND, HOMER1, HOMER2, HOMER3, MYH1, MYH2, MYH3, MYH4, MYH7, MYH7B, MYH8, PPARGC1A, RYR1
